Paper: PMC8602392 (part 3 of 3)
Gene lists read by software from the paper's tables and supplementary files (Rummagene). Names were converted to human gene symbols, whatever the organism studied; row order is not kept.

Column: mmc3.xlsx-CLUSTER_6-Table_S3_Conserved_cluster_markers_PANTHER_Gene_Ontology_pathways_and_differential_expression_for_each_subpopulation_within_the_Common_Subpopulations
Caption: Supplementary Table S3Conserved cluster markers, PANTHER Gene Ontology pathways and differential expression for each subpopulation within the “Common” population
Genes (1618): SPARC, RPS29, PAX6, SYNGR1, TPGS2, RSL24D1, LAPTM4A, MTCL1, OAZ1, PPP1R14B, MZT2A, LIMCH1, AIP, HNRNPA1, TTYH1, RPL30, REEP3, PTP4A1, EEF1B2, HCFC1R1, ITGB3BP, MAN2A1, NAP1L1, SESN3, SPON2, PRR13, COL9A1, TMEM258, FXYD1, SRSF2, POMP, CSKMT, LNPK, MEIS1, HTRA1, HEXA, KLK11, MGST3, ARHGEF12, CDH2, YWHAQ, MT-CO1, RPL14, GLG1, CCNO, POLR2E, JUN, UQCRQ, RPL9, GAP43, MFGE8, BNIP3, RND3, EIF2S2, GPX3, SSB, KANSL1, ATP5PF, MTHFD2, YIF1A, CRACR2B, LIX1L, CALCOCO2, NDUFS8, CCNG1, LARP1, TBL1XR1, PICALM, RPL39, KIF5C, HOMER3, HOMER2, ALKBH7, ZFP36L2, SEMA3B, MAMDC2, DDR2, CTNNAL1, SRRM1, PLAAT3, HERPUD1, POLR2K, NDUFB11, TMEM37, LTBP3, SPATA20, HLF, CHST2, SYCE1L, WNT5A, COTL1, RPL7L1, PEMT, JUND, AFAP1, MFAP3L, ABCC5, SAT1, ARID5B, MAP1LC3B, DDAH2, HSPD1, BZW1, GNS, SLC22A8, IFITM3, RPS17, PABPN1, CLTC, GALNT10, CHMP1B, SET, NDUFB4, TRIB1, DSC2, TRMT112, KDELR1, TOMM7, APP, TNNC1, ENAH, NDUFB2, CUX1, SFRP5, COX4I1, TTC14, EIF3H, RABGGTB, PPIA, UBE2D3, ATP6V1A, NBDY, CALR, TSPAN3, ATP6V1E1, KTN1, CRX, BCAM, PRKCSH, CEBPB, CBX1, RPL13A, AUTS2, EIF3D, C1S, CUTA, PARD6B, RNF145, PRDX5, P4HA1, GNG11, SIX3, RPS19BP1, CDH6, PSAT1, LRP8, TMEM45A, TIMP1, RPSA, NIBAN1, HIKESHI, HADHB, SRSF6, ABCA2, NPW, DDAH1, LAMC1, ANP32B, ATP6V1G1, SNRPD2, BCAP31, ACTG1, JSRP1, ATP6V0E1, PHACTR2, RORB, LMO4, LEPROTL1, UQCC2, CEBPD, NEDD8, BCO1, ATP6V1D, ATP5MG, KIF22, PCBP2, OBSL1, CFAP36, ATRAID, UBA52, LAGE3, ITGAV, IFI6, SFRP1, CDO1, BMERB1, PRAP1, NDUFAF3, SNU13, MIMS2, CHMP4B, UFC1, DBI, CCDC66, SERBP1, ZFHX3, TUBB, CKAP4, TARS1, PCOLCE2, MT-ND1, LRP2, MTPN, TMA7, RPL22L1, FLRT3, CYB5R3, FAU, SLC39A10, QPRT, OXA1L, TUBA1B, ID2, RPL37A, TXNDC17, OPCML, YWHAG, PXDN, VIM, NAV3, SDF4, RBM8A, HNRNPH3, DUT, CTNNB1, DSTN, PDIA3, HES4, EIF3E, RPS28, PRDX1, H3-3B, TPP1, SCARB1, SOD3, CDK2AP2, FOLR1, TSPYL1, COXFA4L2, PPP1CC, DUSP3, ACTN1, GJA1, MYRIP, PIGP, ANXA5, IGFBP6, TRIM36, HLA-C, GET1, RBMX, PSAP, MAGED1, UGP2, MSI2, BCL2L1, IGFBP2, PRKRA, COX7C, SVIL, NME3, IGFBP7, RIN2, PAPOLA, LAMTOR2, MRPL1, MCRIP1, C12orf75, NPB, SRM, GLUL, HADHA, PITPNA, CDC42, TMEM151A, PMEL, INPP5K, NDUFB7, EZR, PRDX3, SFRP2, HSP90AA1, CD63, TPD52L1, RBP1, ZNF503, RNF7, RPS25, BIN1, ZFTRAF1, DEK, MT2A, SDCBP, MT-CYB, PDPN, SOSTDC1, CHID1, MORF4L1, H2AZ2, YWHAZ, TBCA, KGD4, RPS18, ITGB1BP1, HDGF, ARL2, EPC1, CYP2W1, NPC2, ARLN, SLIT3, VPS29, B2M, IER2, POLR2F, RLBP1, MARCKS, BST2, ELN, ZNF106, SLC39A1, LTAP1, RPL11, CFL1, TECR, LAMP2, PHF20L1, COX5B, NDUFS7, ABR, ARL4A, STMP1, VMP1, TAGLN2, QKI, COL11A1, PCDH9, ACTB, SSU72, KLHDC2, PARM1, RHEB, HINT1, PSMB7, LGR4, PPFIBP2, PDCD5, DNAJC1, EDF1, NELL2, CD81, RPLP0, WFDC2, PTGDS, HNRNPF, GSTP1, PPP2R5C, GPNMB, AFF4, ATP5PB, NTRK2, MYH10, PHLDA3, TMED10, YBX3, SNCA, APRT, MAF, MRPL18, PREPL, GSTA1, TAPBP, HMGN3, BMP4, ARID1B, PCDH7, TCEA1, ANAPC13, RPS3, CCT6A, COMMD6, AKAP12, UNC13D, RTF1, SLC25A3, FNIP2, CYP27A1, DACH1, PHLDA1, GOT2, DDIT4, RER1, ACAT1, TSHZ2, DYNLT1, ETS2, H2AC25, SUB1, RAB34, LGALS1, GPBP1, PALLD, CHMP2A, COPRS, EVA1B, RPS3A, RPL36A, AURKAIP1, NOG, PCP4, CST3, ESPN, RDH10, DMD, VRK3, TPM2, PLTP, HSP90AB1, SLC4A5, TMEM132A, NMT1, FAM13A, C1orf122, EIF4EBP2, FOXP1, UCHL1, HES1, ARPC3, HSPA5, METTL9, ARPP19, PPP1R12A, SUMO3, EIF1B, RPL3, PMEPA1, DLG1, SLC7A5, ERF, RACK1, SNX3, ASS1, SOX9, GOLGA7, DMBX1, HNRNPC, CHP1, RPL21, ERMN, TGFB2, S100A11, OTX2, DUSP4, UBC, COX14, NDUFC1, CCDC85B, PKP4, FGFR2, HSPB1, GADD45A, CHCHD10, DKK3, TPT1, COX6A1, C1orf56, RPS16, RAB31, LBH, CMPK1, ABLIM1, MRPL20, ST13, MRPS18A, CLDN1, TCEAL9, EIF1AX, NICOL1, CCDC107, TAX1BP1, PEA15, PABPC4, TNPO1, CLIC6, CDK18, HIBADH, SPTBN1, PRMT2, ID3, SYMPK, SSNA1, ABI1, RELN, EIF3L, CISD1, RPS19, ARHGAP5, CANX, SERPINB9, MT-ND4, AMFR, LIX1, PIAS1, APOLD1, PLIN2, SLC16A14, PRKG1, HSPB8, MAP1LC3A, CHLSN, ZNF428, CTSD, RAB4A, TUBA1A, KRT18, KMO, ATP2B2, SERPINE3, RBX1, GOLGA4, RHOJ, PCBP1, RPS10, ATP5PO, COX20, C12orf57, CKS2, TMEM141, TKT, CNN2, TPI1, CLTB, ATP5MK, SOX11, SELENOP, BSG, NHP2, UNC119, SLC39A12, ZNF462, CNN3, EIF3A, ST3GAL5, TFAP2A, ARL6IP5, RPL15, CALM1, USP11, MCRIP2, BANF1, PROS1, PEBP1, VKORC1, PFDN5, CLIC4, PCCA, PIK3R1, CHCHD5, HACD1, SRSF4, NFIC, RPL41, SLC2A12, DAAM1, COL18A1, HMGA1, RAB27A, TSPO, NPFFR1, GAL, SORBS2, MGLL, AP2S1, ACTR3, HNRNPA3, PPP1CB, ARL6IP1, GNB3, FTH1, PLD5, CNTN1, HSP90B1, MAB21L1, ARGLU1, COX7A2L, FLRT2, PRRC2C, DRD4, DHRS3, NACA, SMARCD3, ATP6V0B, RHOA, APC, NDUFS5, WFDC1, NDUFB5, HSPE1, RPS6, DCBLD2, SPNS2, RPS27L, CHD9, MT-ND4L, ITM2C, COMTD1, BRK1, MRPL40, TCP1, TTLL4, ADAM15, USE1, UBE2L3, IVNS1ABP, LMAN1, CHCHD7, TLK1, ZIC1, RAB11A, MT-ND2, CNGB3, MT-ND5, MIDN, ENO2, NDUFB3, SYT1, BCAT1, ITGB1, MRPL34, WSB1, HDDC2, PPDPF, PSMC5, KANK2, SPINT2, CXCL14, EMC6, SNRPE, KIF1A, SERPINF1, BHLHE40, H1-10, PGK1, FADS1, REXO2, COL1A2, ATP5MF, TMED9, APOE, SMAD2, CYCS, RASGEF1B, RPL35A, CYB5R2, RPL10, TIMM8B, RPL5, SDF2L1, LMAN2, RPL13, SAT2, MGST1, MOB1A, CLU, PHF14, TFPI2, ACAP1, TYR, LAMTOR5, TMEM165, ZFYVE21, HMGB2, NDFIP1, TMEM167A, ASPH, CGNL1, FAM43A, ITGB8, TMEM47, CPNE8, RPS14, C1QBP, PFN1, AZIN1, CTNNBIP1, RBMS1, RPL24, STRIP2, DDR1, MPLKIP, NUPR1, DCT, ANAPC16, CBX5, WDR54, FUS, SIVA1, SLC6A20, S100A10, PNN, TXNL4A, RPL32, CTBS, PRSS23, PGLS, FDFT1, SPP1, RAD21, TACC1, IGFBP4, TTC3, SEC61B, POLR2J, RARRES2, UBE2I, SMIM20, JUNB, IGFBP5, TLE5, EFEMP1, CADM1, TIAM2, CAPN2, RSRP1, ZFAND5, BBX, KRT19, FYB2, SEC14L2, KDM3B, PRSS33, MRPS21, MYLK, TMSB10, PDXK, FBXO7, PLOD1, RPS20, UBB, PCDH19, UQCRFS1, RPS15, TNRC6A, MRFAP1, SEM1, DNPH1, VGLL4, HIPK2, TSTD1, PDIA4, LPGAT1, MET, CBX6, TSC22D1, ENO1, MOSPD1, JTB, DHCR7, PBX1, PAG1, APLP2, CHMP5, WTAP, HLA-B, PRKCB, PPP2CA, SLC38A2, SOD1, RBIS, NFIA, ACO2, RAB13, CD164, CHD7, JPT1, BEX2, HIF1A, ANXA2, DENND10, MYL9, GPI, VTI1B, VDAC2, SEC11A, UBE2S, ATP5F1B, CAP1, TMEM51, KMT2A, BCAS4, AFDN, LSM4, DENND2B, MIF, NR2F1, POLR2G, AXL, PTMA, NEU1, ATF4, METAP2, PUF60, GOLIM4, NPDC1, TMEM147, LSM7, SERF2, SLC25A5, KRT8, PABPC1, LRP10, PODXL, SOX4, LPCAT1, PSMA7, MYL12A, C1R, RPL35, SLC5A3, GPM6A, WWTR1, RSRC2, SMOX, ODC1, CAPZB, DNAJC3, NDUFA11, SEZ6L2, CPXM2, CCND1, SDC2, COLGALT2, CNIH1, IMPDH2, MAGI1, DAAM2, NDUFV1, PHYHD1, NKAIN4, ERICH5, HSPA8, PTK2B, CRABP1, DSP, EVL, CSF1R, SUCO, SCAND1, TRIM44, VAT1L, PIH1D1, CHCHD2, CLSTN2, ASAH1, CHRDL1, NRN1, NME1, RPL31, GGA2, AVPI1, PRKX, ARL3, H1-0, HSD17B14, EDIL3, UQCR11, CDKN1A, INSR, FAM169A, BLVRB, TOMM20, POLR1D, HK2, ESD, TCEAL8, DCTN6, EIF5, KLHDC8B, ARF1, RPL10A, CKS1B, HSBP1, KRT10, COX5A, GAPDH, COPS2, BNIP3L, MRPS28, LHX2, CDON, GTF2F2, RPL18A, ATP5MC3, OSTM1, FDPS, BASP1, AP1S2, TRAPPC1, KLHL5, MTSS1, CIAO2B, CLTRN, TMEM33, PSMA1, CYP1B1, RHOC, CTSV, GEM, ALDH9A1, BTG1, VEGFB, SLC23A2, DAD1, TRIAP1, RAB3IP, TRPM3, GUK1, WFIKKN2, DHCR24, SETD5, BDP1, MLLT11, RAB2A, THRAP3, PAM, SCAMP1, PRDX6, EIF2S3, DDT, SRP9, SHANK2, CTSH, EIF4A2, CAMLG, PSD3, HNRNPDL, FAM161A, RBPJ, TIMP3, MYRF, PCSK7, NDUFA1, DST, RPS2, GPX4, IER3, GALNT1, BEST1, RERE, RPS13, NBEAL1, ARL6IP4, C19orf33, SLIRP, HLA-A, EEF1D, RGS16, ZBED11, RAC1, ELOB, TMEM106C, PNMA1, CIRBP, SF3B5, DOCK7, SPG21, NDUFB1, AKIRIN1, NMRK2, P3H2, GPM6B, SMDT1, OCIAD1, APOC1, RPL34, NAA38, RPL36AL, SCAI, NUDT4, SMC6, POGZ, PRNP, TUBB2B, DPP7, RAB38, RWDD1, STMN1, TRIM37, COX6B1, DHX30, PRDX2, TPM4, HAPSTR1, COX8A, SLC16A8, RNF152, RAP2C, NDUFB9, LRPAP1, NOP10, SLC25A4, SUCLG1, PPP1R11, LOXL1, TMEM256, CCDC28B, NKTR, MYDGF, P4HB, ATP6V1F, MAGED2, KDELR2, PKM, HIGD2A, ADSS2, VEGFA, C1orf21, RPL8, SERP1, SLC45A2, RAMP2, HMGB1, CCDC25, COL8A1, MAN1A1, FKBP1A, CKB, ANXA6, RPL6, CAPZA1, HMGN2, SMIM15, ZNF22, KIF5B, F2R, SETD3, MYL6, SLC29A4, TCEAL4, PPA1, FLOT1, IER3IP1, PRCD, EMP2, SH3BGRL, SLC6A15, CRIP2, STX4, GNGT1, PCMTD1, MRPS34, TPRN, DBP, TMEM205, CD59, ZNF385D, PLD3, RPS23, FABP5, BTF3, TMSB4X, ATP1A1, TUBA1C, VCL, RPL28, SVIP, MDK, SDK2, LHFPL6, MYH9, FKBP2, MEST, OSBPL1A, UBL5, LRATD2, MGARP, COX17, CADM2, NSFL1C, ALDOA, IDI1, DPYSL2, NDUFV2, ROMO1, MEIS2, CD99, UNC5B, NCKAP1, DYNC2I1, ELP4, RPS21, LIPG, WDR45B, RPL27, PGRMC1, SNRPF, VAMP2, SGK3, WBP2, EFNA5, GAS1, RPLP2, FNIP1, VASN, HSF4, HNRNPH1, BCAR1, STK24, DGUOK, NOAZFP, CTSL, SMIM26, FAM107A, NUCKS1, SLC39A13, EIF4G2, NEDD4L, FSTL1, TIMM10, NFIX, MORF4L2, SULF1, FRZB, CBX3, RPL19, LETMD1, RDX, SLC16A3, RPL7, CARMIL1, SLC38A1, ARPC5, STAC2, LAMP1, TMEM59, RBM47, RPL22, PARK7, BMP7, MARCKSL1, MRPL14, CITED2, MT1X, DAP, HMOX1, RPL26, HMGN1, SRGAP3, STAT3, ATP1A2, ERCC1, MIDEAS, BRI3, SF3B6, HYCC1, ALDH1A1, GPR143, CERCAM, HMX1, SELENOF, MT-ATP6, SCARB2, NENF, RPL23, RHOF, HSD17B2, AK3, TMEM98, ANXA1, SCD, B3GAT3, TMED4, SHOC2, PLEKHB1, C5orf24, ATP5F1A, DYNC1H1, DDX17, ZFP36L1, SLC2A3, SEMA3C, LRP1, RPL27A, RPS24, RNF11, BLOC1S6, GAS6, DCTN2, C1GALT1, MZT2B, LAMTOR4, HSBP1L1, TPM1, THOC7, GID8, ABRAXAS1, EEF2, OAZ2, PON2, GPC6, CCDC80, LRAT, MSRA, ALDH1A3, NHERF1, RAB1A, NTPCR, SMOC2, NDUFA3, GNG5, SPX, PRDM16, TIMM13, UPF2, COX7B, LYPLAL1, ATP6AP1, TMEM14A, SINHCAF, UQCRB, SEC11C, SRSF9, RPS12, ITM2B, LMNA, SPCS2, RPL37, MSMO1, EIF3K, LRRC17, CRIM1, NFE2L2, MRPL41, PPIB, TSPAN10, SLC3A2, TRAPPC2L, TFDP2, PDE4D, ARL4C, TIMP2, CENPW, RPL18, TUSC3, GNAS, FBLN1, PGAM1, BACE2, PTN, C19orf53, ATP5ME, RABGAP1L, YBX1, RPL17, SQLE, RPS11, H2AZ1, TRIR, SLC4A2, POLR2L, STARD7, FLNA, NDUFV3, EIF1, UROS, ATP1B1, MFAP4, YWHAE, BCL7C, TMEM230, GTF2A2, MPC2, FEZ2, SLC7A8, PFN2, ARRDC3, PTTG1IP, AQP1, LGALSL, CCND2, RPS4X, TMEM38A, CXXC5, CRISPLD1, ADAMTS18, EFEMP2, ACTA2, H4C3, PTP4A3, UQCR10, GADD45GIP1, ASAP2, BOLA3, NDUFA5, RPS26, EIF5B, IFITM2, AMOTL2, ITGA3, CA9, RASSF3, GCA, BMPR2, ADAD2, FBN1, SEC62, CP, TRPM7, IL6ST, SHC1, ZMAT3, CAVIN1, NDUFA13, LDHB, SOD2, RPL7A, XYLB, PIN4, RPS27A, SH3KBP1, DNAJC18, ABHD14A, TMEM134, PTPN14, ATP5F1E, BEX1, C9orf78, SELENOH, COPS8, AEBP1, MALSU1, ARMC9, EEF1A1, SYT17, ATP5MC1, OCIAD2, FAHD2A, SHISA2, ABHD14B, NLRP1, FOS, RDH5, NANOS1, RCN2, MT-ND3, BEX3, SMS, TNIK, ISCU, SIX6, UBAP1L, ACTN4, PCSK1N, PDGFRA, RPS5, SMCO4, MRPL51, RPS15A, TXN, UQCRH, PHB1, COX7A2, TOX, DAPL1, MICOS10, NBL1, UQCRC2, SPOCK1, TMEM91, ERH, SLC16A1, SOX15, ADD3, BLOC1S1, ENY2, TSC22D4, SLC38A6, WDR83OS, ZNHIT1, SLITRK2, NRBP2, ADSS1, SLC25A6, RPL12, NREP, TUBB4A, NUCLEOLIN, ECH1, COX6C, TRH, RPL29, RPAIN, COPZ1, PAQR4, PCBP4, RPS8, S100A4, STRAP, GNAI2, CDC42EP3, SYNE2, MLANA, CXXC4, RNASE1, SSR4, CALM3, ENPP2, DYNLL1, RPS27, ATP5F1D, COL8A2, STC2, SELENOW, AFMID, NDUFA2, PIP4P2, CALD1, NCAM1, SLC4A4, MXRA7, PNKD, DUSP1, H3-3A, COL4A4, LDHA, TYRP1, PLPP3, SSX2IP, CHD4, CD24, ATOX1, SVBP, OST4, MTDH, LSM5, SELENOM, FIS1, MRPL33, ADM, GDF11, IDS, CYC1, MAP1B, LSM2, BBLN, MT-CO2, MOSPD2, CPAMD8, NPM1, RPL4, FAAP20, ATP5MJ, YPEL5, DNAJB9, NDUFB8, PQBP1, AIF1L, RPLP1, FCGRT, TANC2, EIF5A, EIF3F, RPL23A, CNPY2, SMIM1, GYG1, ERGIC3, DAPK1, CHRNA3, GSN, WDR1, ATP5MC2, CD44, ZFHX4, SH3BGRL3, NDUFA6, MRPL52, SOX6, PTMS, NDUFAF8, MEA1, TRPM1, COXFA4, RBBP4, ANKRD28, ASPHD1, RGS9, CRYAB, HNRNPK, MFAP2, TGIF1, RTL8C, RDH11, SARAF, TFRC, C11orf58, NSA2, HIGD1A, ELOVL5, EFR3B, SRP19, PRDX4, MYL12B, PRELID1, CCN1, CSNK2B, SCG5, RPS9, TP53, FAM89B, TUBB4B, STIM2, PLEKHA2, FHIT, SLC6A13, TCEAL7, NCCRP1, MID1IP1, CDH7, HNRNPA2B1, CRB1, TXN2, IDH1, CTTN, OC90, YIPF6, RTN4, FTL, SRP14, PLAC9, TSPAN13, UQCC5, TTC28, MT-ND6, CPEB4, AAK1, COL4A2, SSR2, SPCS3, INSIG1, RPL36, TMCO1, LAYN, MTCH1, AKR1B1, EPAS1, APLP1, TMEM219, CCNI, ARPC2, SIL1, ENSA, CALM2, GRIA4, HMGCS1, CDKN1C, SLC2A1, NFE2L1, NOTCH2, RGR, GDI2, FAM133B, CSTB, TSPAN4, SELENOK, TLE1, CSPG5, MT-CO3, HNRNPUL1, NDUFA12, RHOBTB3, CAMTA1, EID1, PSMB3, REEP5, CD151, RPE65, FLYWCH2, DMAC1, MDM4, COL9A2, CLDN19, PET100, MYL6B, FMNL2, ST3GAL4, TTR, UPK3B, SMIM30, SERPINA1, MITF, CYB5A, NQO1, RPS7, COPS9, PCDH18, SYNPR, VILL, ABL2, A1BG, ANKRD37, PARD3, RPL38, SRSF5, IMMP1L, MRPL55, TCF4, UBE2B

Column: mmc3.xlsx-DE_ALL_CLUSTERS-DE_OF_COMMON_CLUSTERS
Caption: Supplementary Table S3Conserved cluster markers, PANTHER Gene Ontology pathways and differential expression for each subpopulation within the “Common” population
Genes (140): NMB, PTN, PPP1R15A, VMP1, MT2A, S100A11, BIRC5, CTNNB1, TSC22D1, TMA7, KRT18, HES4, IER3, GNGT1, VIM, TMSB10, TGM2, AKAP12, CA9, EGR1, ELN, IGFBP5, SH3BGRL3, RARRES2, S100A2, ANXA2, GPX4, C5orf46, TSC22D4, COL1A1, PMEL, ACTN4, GNB3, SFRP1, TTLL4, TPM1, CKB, KRT17, TIMP3, COL4A1, SERPINF1, C1S, TPM2, FABP5, TTR, MGP, COL4A2, MYL12A, COXFA4L2, HES6, TUBA1B, FRZB, EMP3, MLLT11, CKS2, FBXO32, TNFRSF12A, TM4SF1, IVNS1ABP, LGALS1, CD9, SERPINE2, RPS27L, STAC2, GADD45B, S100A1, SOD2, CRABP1, MYLK, TMSB4X, DUSP4, PTGDS, FN1, TOP2A, H2AZ1, PTTG1, ATP1B1, PLK2, CAMTA2, PMP22, GDF15, BEST1, SERPINE3, HSD17B2, MFGE8, DAAM1, SOX11, TMEM98, PCCA, TAGLN, LUM, CDKN1C, TSPAN10, SFRP2, CHCHD10, ESD, MYL9, CCN2, CRYAB, ANXA1, ENAH, COL3A1, CTSV, CENPF, COL8A1, H4C3, UBC, GPX3, HIF1A, IGFBP2, SUCO, TYRP1, IGFBP7, BMP7, CST3, SPON2, RBP1, STMN1, DAPL1, NFKBIA, PCLAF, CCL2, RLBP1, DBI, ID3, S100A10, AHNAK2, APOC1, PRSS23, ACTA2, ACTN1, NPW, FTH1, DCT, SMS, ENO1, CRISPLD1, VCAN, HMGB2, HLA-A
